Gene lists read by software from the paper's tables and supplementary files (Rummagene). Names were converted to human gene symbols, whatever the organism studied; row order is not kept.

Genes (10): BACH1, BAX, CCND1, CCNE1, CDK2, CDK4, CDK6, ERBB2, JADE1, PAX3
Column: ncrna-11-00012.nxml-Table_1-AntibodyName

Paper: PMC11858478
